Paper: PMC8792250
Gene lists read by software from the paper's tables and supplementary files (Rummagene). Names were converted to human gene symbols, whatever the organism studied; row order is not kept.

Column: v1.xml-Table_4-Gene
Genes (6): SLC29A4, DDC, DRD3, DRD2, SLC6A3, DRD1
